Paper: PMC5338323
Gene lists read by software from the paper's tables and supplementary files (Rummagene). Names were converted to human gene symbols, whatever the organism studied; row order is not kept.

Column: srep43738.nxml--Target
Caption: molecule is removed from the database. The results of the experiment are exposed in **Table 3**  Results of the number of true positives at the top 5, 10 and 20 in massive VS using DUD + ZINC databasesTOP 5 (0.25 ppm)EGFRCOX2DHFRFGFR1PDGFRBHSP90INHAVEGFR2
Genes (7): PDGFRB, INHA, EGFR, FGFR1, MT-CO2, KDR, DHFR
